Paper: PMC11851888
Source: Rummagene, which extracts columns of genes from supplementary tables. Genes are given as human symbols even where the study used another organism, and not in the table's order.

Column: animals-15-00526.nxml-Table_8-Items
Genes (7): MCAT, ATP7B, CCS, COX17, CP, ATOX1, ATP7A
